Paper: PMC7170960
Gene lists read by software from the paper's tables and supplementary files (Rummagene). Names were converted to human gene symbols, whatever the organism studied; row order is not kept.

Column: mmc1.docx-0-Naïve_B_cells
Genes (10): BTG1 CD69 CD72 CXCR4 DUSP1 FCER2 FOS IL4R TCL1A TUBA1A

Column: mmc1.docx-0-Memory_B_cells
Genes (7): AIM2 BANK1 BLK CD82 COTL1 GPR183 SCIMP

Column: mmc1.docx-0-Plasmablasts
Genes (9): CD38 HSP90B1 IFI27 ITM2C JCHAIN PPIB SEC11C TXNDC5 XBP1

Column: mmc1.docx-0-Pre-plasmablasts
Genes (9): H2AZ1 HMGB2 MKI67 PTTG1 RRM2 SMC4 STMN1 TYMS UBE2C
